Paper: PMC12721125 (part 117 of 164)
Source: Rummagene, which extracts columns of genes from supplementary tables. Genes are given as human symbols even where the study used another organism, and not in the table's order.

Column: peerj-13-20467-s006.xlsx-c5_go_v2023_2_Hs_symbols-Unnamed_509
Genes (327): MME, IMPACT, RHPN2, HAP1, LAMB1, FBH1, SFRP2, HTR3A, SUPT6H, VPS11, LRFN4, WDR48, SLC66A1, PLOD2, TBK1, SLC7A11, PTPMT1, MMP19, MPI, JUP, GJC1, WNT7A, PTX3, ROBO4, IGF1R, STK38L, JARID2, GBP2, FABP5, ITGB1, RAPGEF6, TMPRSS2, LTK, KBTBD13, INHBA, SLC5A3, NALF2, UFM1, ITGB2, TMED1, PHKB, PDGFB, MRPS10, GPATCH3, RFPL1, RBM8A, SDCBP, RAB5C, HLA-DPA1, NT5E, MRPS6, NMI, HHATL, HES3, OR4A5, TMEM11, SP8, SCN1A, SYNGR4, NR4A2, FES, FGFBP1, SORD, PRMT5, SEMA6D, PRRC1, ZACN, ITGA2, KCNQ4, GSK3A, SHANK3, NOD2, EPO, TMEM100, TCIM, SLC1A4, FAM13A, ZMAT5, DRD2, QRFP, GLRX, RPS29, SLC7A5, GUCA1B, TRAK1, PCDHB6, RTN1, GALNT3, SIAH1, SULT1A4, MYRF, TLN1, WDR93, PFN2, SMAD4, EEF2K, ITM2B, PFKM, RAP1GAP2, RNF187, TMEM98, PAX5, RUFY3, TSPO, SCN9A, NFIL3, LCP1, SPG11, KIF2B, MAPK1, PCDH17, PLK3, GTPBP4, KANK1, TIGAR, SLFN11, SIRT2, USP9X, PLA2G10, UPF2, IRX2, PICALM, FERMT2, GLI2, SUPT5H, WIPI2, PDX1, NOL11, F2RL1, HAND1, MARCO, PIK3R6, WNT4, FIZ1, ITGB3, FGD6, LAMA3, LMNB2, NPEPPS, TRPC4, ZDHHC11, SHISA6, FURIN, LEPR, EDN3, ILDR2, HGF, NTRK2, LHX1, RAB31, MAFB, GPR183, QSOX1, GPS2, POFUT3, PELI1, UBA5, EMILIN2, INHA, FBXO5, NEU1, GFAP, RAB4B, PRDX3, SF3B1, STXBP1, NR0B2, RPS3, SPATA9, NDUFA9, OSBPL7, STX6, TDRKH, PHF8, TAL1, PLAAT1, MAP6, MPDZ, KLF9, PIWIL2, HTATIP2, THRA, SIRT6, KLF13, EXPH5, PAK6, TEX12, MKKS, PLA2G6, NR2E1, SMARCD1, RTCB, FOXG1, MICALL1, JAM2, FJX1, KCNK16, KCNJ8, LCN2, HLA-DQA2, LY6D, FBP1, FGF8, MMP14, SUN5, MAP2K2, YTHDF2, SKIL, HLA-DRB1, GPR158, PYCR3, SMARCA4, FOXD4L5, PLA2G1B, MMS22L, NRG1, PNPLA3, MKLN1, HS3ST6, NUDT1, NSMCE1, SNAI2, PPP1CC, SPATA6, PI4KB, TENM1, MAP7, PRR7, RAB11A, TAS2R30, KARS1, OS9, SLC45A3, STX4, RBPJ, SMAD3, GHRL, OR4C11, EPC1, SACM1L, OOEP, USP6, FADD, RIT2, RHBDF2, FAM111A, MAPK14, LILRA4, GIT1, MSN, HDAC6, TBC1D32, SHLD1, NHLRC1, PLSCR1, PRKRA, VGF, NOTCH1, NDUFB2, SIX4, GRIK3, WASHC2A, PLA2G3, HOOK3, DCT, TSHB, NGF, RYR1, MTUS2, RAB23, RNF138, MYRIP, MYO1C, LPAR6, FEN1, WNT10B, MTOR, IL18, FIGN, DYRK4, RAB20, ZFHX3, DHX35, KCNQ3, EPHB3, NOS3, GNG5, ITGB8, PRKN, SMARCA2, ZNF304, THBS1, ISM1, SLC9A5, TRPC3, NSFL1C, NTSR1, TECTA, IRF7, SMARCAL1, SRCIN1, HSPB1, TP63, INPPL1, PRKAA1, FBXO45, KRTAP1-5, GABARAP, NUB1, OPRD1, FBXL19, MUL1, HTR7, WNK4, NLN, MAD2L1, RBM28, OGT, EIF6, IARS1, FIS1, WNT9B, NAP1L5, KCNT2, LSM11, GPER1, HNRNPD

Column: peerj-13-20467-s006.xlsx-c5_go_v2023_2_Hs_symbols-Unnamed_510
Genes (323): GIT1, RHOQ, LSM2, SUPV3L1, TSLP, ZNF326, PPP1R10, SULT1E1, THRB, HEATR3, RFPL2, NRARP, LETM1, NCF2, KBTBD8, MMP2, PKD1, MRPS11, SULT4A1, EZR, HSPB6, NTSR1, HCLS1, KCNU1, EPHB6, HLA-DQB1, KCNQ4, FAM13B, SMOC2, PCDH8, SLC26A11, SFPQ, GUCA1C, HLA-DPB1, VPS13A, VIM, WNK4, FAF1, PENK, WTIP, SCAMP5, ITGA3, WDR5, KIF2C, MAG, PYGL, NOD1, MARK4, SP9, MAPK8, LARGE1, JADE1, STK39, DHX36, ITGA2B, STXBP5, SLC5A4, GPNMB, LTB4R, PRNP, IL1A, NSL1, TBP, EPC2, GPER1, SUV39H2, INHBA, KCNA1, RAG1, NODAL, SMAD4, NAP1L1, TMEM132E, ERC2, MYO1D, UHMK1, PLOD3, HAND2, PRKRIP1, RSPH1, GALNTL5, SPHK1, VCP, LEFTY2, FERMT3, SEC16A, NDUFB3, PFN3, PAXIP1, IRX3, KCNK18, GNB2, FGFR1, NUDT10, MAP9, EDNRA, MTCL1, SGCA, HACL2, MPP1, HYAL2, GRIN1, WASHC2C, MAP2K3, TFIP11, PHGDH, PRKAR1A, SHLD2, HTR3B, DCTD, MYBL1, LY9, OSTM1, ELAC1, SEMA5B, OR4C12, RAPGEF3, LRFN5, SPHK2, SMARCD2, LRP1, PMAIP1, GPRC5A, TMIGD2, HOXD10, XK, KANK2, SHISA7, PDZD8, FOXJ1, MKRN2, SCN1B, TBX1, FAM162A, TELO2, SLFN12, FCER1A, PNPLA8, PLA2G2A, HASPIN, FABP6, GJD2, SPATC1L, FGR, INS, KMT2A, GHSR, MAD2L1BP, JUP, OPRK1, RNF139, MPPE1, GRIK4, FGF1, VPS72, NIBAN1, GLDN, STX7, TIMP3, MUSK, TRPC5, SMARCA4, OTX2, GBP3, NR1D1, RAN, QDPR, FKBP1B, RAB6A, MVP, SMCR8, RAB34, ROCK1, SLC1A6, MICB, RTN2, TRIL, SYNJ1, NR4A3, USP7, TMEM120A, TLR3, LYN, FBXW11, PLAAT3, FABP4, GABARAPL2, PKD2, LHX2, HTR1B, RBMS1, UPF3A, PLA2G3, PRKAB1, TEX15, PUM1, RAB11FIP3, SLC9A6, SACS, PLCG2, GNG5B, TUBB1, KRTAP10-1, S100A10, WNT5A, PIBF1, HHEX, SLC7A8, NOTCH1, SEMA7A, IRGM, NDUFAF5, FUT1, RTF1, HES5, ITPR1, TENM2, ING1, SLC4A1, TMPRSS3, HLA-E, TBX20, MNAT1, NUDT15, FOXD4L6, NGFR, SLC25A31, MRPS7, MAP6D1, RBM3, LILRA5, RTL3, NADK, KLF14, TMED10, NPHP4, MAPK11, NFAM1, XPC, NPPB, RAB39B, SNW1, HNRNPR, PSEN1, POFUT4, GREM1, EARS2, PRSS22, PDGFC, NOL12, TEAD1, PLA2G4A, OPHN1, OTULIN, RNF19A, SKA1, MMP15, YTHDF3, SMAD7, KARS1, PAN3, RAPSN, LAMA4, STK11, ENDOD1, EFNA1, PGAM4, RND2, SUV39H1, HTRA2, SIAH2, TRAK2, RAB8B, TRERF1, SHC4, NSMCE2, LDAF1, TAS2R31, FGFBP3, TRPM2, HIP1, GSK3B, RBPMS2, GLI3, HS6ST1, PMS2, NRP1, FBXL2, IGF2, NLRX1, KCNK17, ITPKA, PHKG1, KDF1, SLC22A2, SLF1, ZFP42, SLC23A2, ZDHHC12, PIKFYVE, FBXO3, RAB21, GPR37, XYLB, SPEF1, FKBP1A, MMGT1, DRGX, ITGB6, MAFF, ITGB3, SMARCB1, IARS2, NFILZ, MNX1, FKBP4, UBQLN1, PIF1, SMARCC1, OR7A5, MVB12A, TLL1, PCDHB9

Column: peerj-13-20467-s006.xlsx-c5_go_v2023_2_Hs_symbols-Unnamed_511
Genes (334): PSEN1, STK38, ZDHHC21, GRIN2A, TBX18, SYN1, GLRA1, GPRC5B, SPDYA, GUCA2A, RAB22A, SMAD5, SHCBP1, NIN, HLA-F, LRG1, TIFAB, SHISA8, EFHC1, SLC6A1, SPINT1, PMM1, RIN3, PRKD1, GLIS1, SLC25A33, FGF10, RFPL3, EPOP, ZNF473, ID1, NFASC, HLA-DQB2, ITLN1, FOXL2, OR7C1, GNG7, UPF3B, SCN10A, STX8, FBXO32, RAB17, KCNV1, KLF15, NPM1, RASSF7, SLC25A4, MYBBP1A, NRDC, MPPED2, FKBP1B, SMARCC1, VHL, VPS13B, MYCBP, MIEN1, ERCC2, GNB5, RNF14, RAB3GAP1, NOTCH1, INPP5D, SLF2, FGFR1, ELANE, RAPGEF4, KCNA5, SKA2, IL1B, RC3H1, MTMR2, TIPE2, SUZ12, TENM3, LGALS3, PLAA, PBRM1, PSMD10, MND1, ENPP3, GRIK5, RSPH4A, FBXW5, RTL4, INSIG1, YTHDF1, NR1D2, MAPK13, TUNAR, TENT2, SLC26A2, RTN3, EPO, SLFN13, TRPV6, MAP2K4, STK4, MYOF, SLC9A7, TEX264, PPP1R16B, PGK2, FLCN, HIP1R, ICMT, SMAD3, TFPI2, SPINK1, GIGYF2, GBP5, NUDT11, RAB39A, ITGB8, SLC4A4, MMP2, HIF1A, MAPRE1, ITPKB, LYAR, OR51E2, FH, POFUT3, SAMD14, KCNQ5, GAL, PFN4, RNF115, KCNA2, ITGA2, FKBP8, NFIX, NSMCE2, FADD, PLA2G5, FBXL4, KCNK2, NAP1L2, VAC14, DST, LRP3, PKM, RBMS2, MPP2, SMYD3, PHKG2, PML, SERPINB3, TMED2, TGFB2, MRPS9, UMOD, FGFR2, NOD2, XRCC3, ECI2, FCER1G, DHX37, HLA-E, SGPL1, KANK3, LHX3, SIAH3, NKX3-1, HEATR5A, DCTPP1, PRLR, MUSTN1, HAT1, NCF4, FGF16, FBXL20, SLC1A7, PLA2G2C, NXNL1, NDUFB1, KIF3A, ITPR2, TERT, IQGAP3, PRTN3, GSTZ1, GPR132, LAMA5, KAT5, LTB4R2, SPHK2, SMPDL3B, WNT5B, RNF19B, FAM107A, RNF6, IGFBP3, NSMCE3, RPL24, MAIP1, SLC8A1, SUPV3L1, TMPRSS4, SCAP, NUPR1, JADE2, GPSM3, SYNE1, MAL, OPRM1, MOV10, FUT2, PYGO1, PKD2, TAS2R38, NRTN, ZBP1, TLR4, MMP21, OR4B1, LBX1, SPEF2, RBM38, NOX5, WAPL, SMARCA5, GRHL1, GPI, TMEM266, HNRNPU, QKI, IRS2, P2RX4, RAB6B, ZFPM1, TLL2, MRPS12, FLNA, QPRT, PFKM, OVOL2, KDM2B, YWHAZ, TREM2, PCDHB10, MASP1, FAM168A, PRMT1, GAMT, ZBTB20, MAFG, OR4C13, SVIP, PAAF1, PNKD, PPARA, KATNA1, MAPK9, PIGA, RTN4, NR5A1, NDUFB4, SMO, NOL3, STXBP5L, LGSN, FADS1, MLH1, SLC5A5, PIM1, YBX3, SMPD3, WNT11, ICAM1, PLCL2, PLAAT4, PDGFD, ZDHHC18, SERPINE2, PCDHGC3, NASP, VPS13C, LDB3, SGF29, SYNJ2, TMEM120B, SMARCD3, UBQLN2, HTR2A, PF4, OR2A4, SEC23A, MAGI2, LSM3, FOXE1, NPR1, ITGA3, SACK1D, GLI2, RAPGEF3, F2, SCN2A, NME4, TRPC6, TLE5, PANK1, MYO1E, TRIM11, HES6, KCNK18, ITGA6, OLFM2, KRTAP10-10, FEZF2, HS6ST2, KHDRBS1, SHLD3, MAP7D3, PHLPP2, NCBP2, WFIKKN1, TBX2, HDAC1, RBKS, TTR, ING2, WASHC3, SOX10, HTR3C, LILRB1, TRIM24, HRC, PIH1D1, HAX1, KMT2B, EFNA5, PRKAB2, MMP14, RAC3

Column: peerj-13-20467-s006.xlsx-c5_go_v2023_2_Hs_symbols-Unnamed_512
Genes (330): SH3GL2, RBBP6, PA2G4, FBXO7, HDAC2, RNF141, SUZ12, TFIP11, GUCA2B, PMS1, LIMD1, SLC26A3, SKA3, NPSR1, GLIS2, KANK4, MPIG6B, GPRC5C, KLF2, HLA-DRA, PTAFR, ZBTB7A, NAPEPLD, WFIKKN2, MMRN2, NFKB1, STOX1, TENM4, MYCBPAP, RANBP2, SPEF2, RNF126, ITGA5, SHISA9, MORF4L1, FAM89B, LHCGR, SPTBN4, PAF1, PLEC, HS6ST3, HPSE, SLC5A6, MYO1F, VWA2, RC3H2, MRE11, PICALM, PF4V1, RTN4, SLC5A2, TRIM15, RIOK3, NR1H2, SNX5, RUNDC1, GRIN1, GRIN2B, SEC61A1, PIAS4, GCG, EEF2K, SLC9A8, TMEM50A, POFUT4, ZC3H15, GRHL2, SPINT2, GLI3, GIPR, ZNF830, RBMS3, SLC24A4, PKNOX1, VPS13C, FAM8A1, KCNK3, SYNGAP1, PCDHGC4, YWHAH, SCARA3, WNT6, SVEP1, JADE3, FUT3, IRAK1, LPAR1, NPAP1, HES7, RC3H1, UNC13B, SMARCA2, FOXN1, DHX38, MRPS14, FIG4, HINT2, WNT2B, MAOB, ZNF224, NOTCH4, NTF3, ITPK1, PGR, HTR2C, RFPL4A, OPRK1, KMT2D, GRB7, NUDT12, UPP1, MYLK2, OR4C15, FAP, ERCC6, VAMP2, KDM4C, ZBTB46, TNFRSF13C, SHISA6, PRKG1, OR7C2, PLA2G2D, PLD2, MAP9, SOX9, LYL1, PLCB1, FGF1, SCN11A, TMPRSS5, HEATR5B, PANK2, PSRC1, PDGFRA, KIF3B, KRTAP10-11, SNAP25, SRC, SNCA, HTR2B, FCER2, PPP1R8, PNKP, P2RY1, RACK1, PSAP, LGALS3BP, NDUFB10, NUDC, SERPINE1, FHIT, UBE2Q1, SLC8A2, DCXR, NPTX1, INSIG2, TRIM68, MAPK14, LSM4, NCOA1, ING4, GNG8, NMI, HIPK2, OSBPL8, SLC25A5, PHLPP2, ORAI1, NR5A2, TMEFF2, RAB6C, ITPKB, KATNB1, MPP3, MSN, IKBKB, PPARD, MAP2K1, ROBO1, SHPRH, UBQLN4, NRP1, SPR, RD3, KCNK2, NONO, ITGB1BP1, EPRS1, PYGO2, KCND2, MN1, GPR15LG, FGFR2, EGFR, SLC6A11, EP300, MYCBP2, MAFK, RPS6KA5, GAPDHS, LAMB1, ITPKC, RAB3GAP2, EPS8, PHOX2A, HBP1, MZT1, LHX4, F2R, PMM2, SLFN14, RASD2, RSPH6A, PLA2G6, SMAD7, EGF, TENT4B, NXNL2, OR4C11, FGF18, STXBP1, MLH3, SYNPR, MMP17, KCNS1, FAM20A, PACSIN1, ITCH, SMARCE1, STK40, WASHC4, TBX2, SIRT1, ID2, FLNA, MASP2, TSHB, FGF16, ZDHHC5, FLII, TLX3, ELAVL1, ZFYVE27, GPLD1, FLOT1, RAB3A, FADS2, SMAD6, HBEGF, IL4, PRMT5, GOPC, LRRC32, MAPKAPK2, NOL4, TGFB1, FLCN, NSMCE4A, TYMP, ZDHHC17, RAB27A, TEX14, PRNP, ITPR3, PIK3CB, TMED3, PBX1, GUSB, NLGN1, PKHD1, RTN4IP1, HLA-G, GLRA2, HLX, SLC20A1, MAPRE2, PIGB, INS, NNT, HTR3D, PCDHB11, NDUFB5, SHPK, FCHSD1, MMD, SMARCC2, TBX20, TMEM126A, MTNR1B, SLC44A4, TRIAP1, WAC, PRKACA, NCKAP1L, GLRA3, SMURF1, THBS1, GAPVD1, RBM39, SYNCRIP, TLR3, TMEM208, MARCO, KHSRP, ID3, KCNV2, TRPC7, PIM2, FOXE3, RAB38, LRP5, SCN8A, MAJIN, SAMD4A, DUOX1, RNF20, IDH1, KCNB1, LCTL, MAP2K5, YTHDC2, SMARCAD1, HSF1, SYNE1, OAZ1, TAS2R39, MON1A, FCGR2B, WAS

Column: peerj-13-20467-s006.xlsx-c5_go_v2023_2_Hs_symbols-Unnamed_513
Genes (327): TMIGD3, SCN9A, NDUFB6, KCNS2, NTRK1, NUB1, NNMT, IL11, GNGT1, SPRY2, HLA-DRB1, PCDHB13, PAK2, RXRA, SNX10, RAB8A, SEC61A2, SIRT6, SMARCC1, FGFR3, UPP2, RREB1, SHH, FKBP1B, KDM6B, MYO3A, GCLC, PNLDC1, MON1B, SH3RF2, RAB5IF, TSPO, NPAS1, FARP2, FOXO3, NBL1, IRAG1, PPP4R3A, EPS8L1, GRIN3A, PIM3, IKBKB, IRAK3, SPHK2, SCARB2, MZT2A, GLIS3, MAGEA1, STRADA, OAS1, OR4C16, ITGAX, ID3, PRMT7, NOA1, DDAH1, MYO1G, HDAC4, MAS1, MSMO1, KCNB1, SZT2, KLF4, INSR, KDM4A, OAZ2, WNT7A, TERT, PRKAG1, TES, REXO2, ZNF675, SRF, GLRA3, TGFB1I1, TMPRSS3, UBXN2A, IL4R, SARM1, SYP, TADA2A, RIT2, OSTN, FOXF1, LSM5, RNF144A, HERC2, PGC, SLC6A12, NOP53, UQCC2, SPEM1, OR7D2, TRIM25, PANK3, PADI2, GNAT1, TLR4, RSPH9, NCKIPSD, YWHAE, SPTLC1, PMS2, DHX40, TMEM260, COXFA4, GREM1, RAD51, MMP2, NUDT13, SCN1A, FAS, FAN1, RASGRF1, GRIN2A, IYD, NR5A1, JUN, QKI, UCN, LAMC2, ITGA2, KIF3C, KCNE1, MRGPRX1, SIN3A, ZFYVE27, GIT1, PCID2, FCGR1A, HSD17B12, SAMD4A, PLEC, IRF1, LIMK2, RAB27B, ITGAV, WNT4, HMGA2, OPRM1, LRP6, EGFR, SMARCA4, SNAPIN, HACD3, SMURF2, PACSIN2, SYNE2, MAP1S, MRPS15, RAB6D, MPP4, RC3H2, NUF2, SLC26A4, NCOA3, PLCG1, KCNK4, TNFRSF14, MMD2, NLGN2, ELAVL4, KCNK3, MAP2K6, SLU7, SNX4, PGRMC1, MMP25, NTN1, FMR1, MAPK3, TAF15, ZPR1, MUC17, SLC20A2, KEL, MYOCD, WDTC1, RD3, ERC1, IDE, PAXX, FBXL22, EGLN2, FCHSD2, PHOX2B, JAK2, HCFC1, SLC6A3, FIBP, LHX6, SLC5A7, NR1H3, SOCS1, WDR26, LIMA1, LEF1, ZBTB7B, THOC1, PDGFRB, LRRK2, NPVF, NOL6, VAMP4, TRPM2, PIH1D1, TRIP4, SVBP, KRTAP10-12, RBM4, FGF17, TMED4, SIRT2, SLC25A6, PIGA, PROX1, GP1BA, WNT1, ERFE, LYN, FUT2, TRMT10B, PTGES3, SMAD7, INPP5K, TAF1, MYH6, LBX1, RBMX, HTR3E, RUNX2, HTRA1, WASHC5, IVD, MTDH, TMEM126B, EPG5, PIK3IP1, SMARCD1, RAB3GAP1, SHISA9, IDH2, FBXW7, TFPT, HSPB1, STXBP2, PIGC, OR4C12, HSF1, PPARG, FAM3A, RNF213, GARIN1A, SLC9A9, SRI, ITPKA, NDUFB2, TMEM100, LGI3, STRC, ZMPSTE24, ROBO2, NFKB2, TBX3, MAPKAPK3, PTGER1, GPRC5D, F2RL1, FGF2, HCK, JAG1, MAOA, TAS2R4, GLS, MAP2K2, NPNT, PHYH, ZAP70, NHLRC2, DUOX2, PLCD3, KAT2A, MATR3, KCNC1, MAPK8IP1, PNP, LPCAT3, PLA2G2E, SMC1A, ROBO1, GPR3, MAPRE3, WDR48, SMPD3, RBP1, HESX1, TFAP4, MTOR, KLHDC10, MORF4L2, HIPK2, FCSK, PSENEN, REG3A, SMARCAL1, STKLD1, HYAL1, RBM39, NR6A1, MPL, PKIA, SLC8A3, FLNA, GPNMB, GAS6, TMPRSS6, ORAI2, SIRPA, FLOT1, PCDHGC5, GZMA, GRM5, ZNF350, PLEKHG4, RFPL4AL1, VPS16, FUT4

Column: peerj-13-20467-s006.xlsx-c5_go_v2023_2_Hs_symbols-Unnamed_514
Genes (321): MYO3B, RBMXL2, GCLM, OTC, PITPNM1, MAOB, PRR14, KHSRP, FMN2, MRPS16, FGF18, RNF144B, OR7D4, SRF, TRIM3, MARK4, TICRR, TMED5, RTTN, FBXL3, MAS1L, EPS8L2, SMARCD3, LBX2, HTT, NR4A3, RIPK1, MMUT, SLC17A8, PRMT9, SNCA, ERN1, TADA2B, GP1BB, PAFAH1B1, ELOVL1, SLC35F6, IDH3A, HMGB1, INSM1, PCLO, KCNJ10, NPHP1, KAT2B, TSC2, RXRB, GLG1, WNT1, JMJD4, UCN3, UBXN2B, PLEKHM2, SAMD4B, MPG, SLC5A8, WFS1, PALS1, FOXF2, SPTLC2, LIME1, WIZ, FCGR2B, LRRC32, DDAH2, SOCS1, MOG, MSRB1, FANCA, SPEM3, NCAN, RBP4, KCNMA1, TMPRSS7, GARIN1B, NDUFB7, LHFPL2, USP17L2, STRADA, SYPL1, TEX15, OR51E2, LBP, JTB, RCAN1, LMOD1, PKMYT1, GPR108, SIRPB1, VAMP7, NRF1, NPY5R, TGFB2, ZPR1, TTN, PLCG2, FASLG, KCNS3, GNGT2, NLGN4X, KIF5B, ITGAX, TMPRSS4, KLF5, EHMT2, NTRK2, ROR1, SMC2, PCSK9, PINK1, MSN, IL12A, SALL4, HLA-DRB3, TAS1R1, NPAS2, PCK1, WNT7B, PLK4, OR4C3, MAP2K7, RACGAP1, SPI1, TARDBP, RAD51C, MND1, TGFBI, LEFTY1, MAGEA10, FKBP4, PSMA3, DUOXA2, TRPM2, MZT2B, ZFP36L1, KLHL25, SMURF1, FIS1, STXBP3, RAB7A, MUC3A, KCNE1, IGF1, FLOT1, RBM41, TRPM8, RAB4A, LSM6, IRAG2, GRIN2A, GMNN, PPP4R3B, NEDD4, NHLRC3, KIF4A, GBF1, FEN1, SCN1B, FOLR1, ZNF541, F2RL2, ZNFX1, IKBKE, STRADB, FLRT2, SLC6A13, GLMP, HSP90AA1, EGLN3, FUT5, MAEA, HAMP, MAVS, FUT3, LSM1, SNAI1, MAPK8IP2, ERCC2, WDR1, TLR6, MAPK7, EPHA2, TMEM14C, HCLS1, SLC22A1, IL6, NFX1, RAB31, NCOR1, SEMA3A, PIM1, SRGAP2, ZRANB2, TMPRSS5, TAS2R40, UCN2, GNAT2, PNLIP, PCDHB14, OCIAD1, ORAI3, FGF23, JAK1, IREB2, EHD1, GRN, TMEM108, MYDGF, GPSM1, STAC, SLC9B1, WNT9B, SLC9A1, HIPK3, MAP2, RNF215, TFDP1, NRP1, HMGA2, REG3G, SCFD1, HTRA2, GZMB, MAPT, LHX8, THOC5, TNFRSF1B, ITGB1, NUMA1, GRIN2B, SLC6A4, OAZ3, PCGF1, TANC2, NOL7, PRKAG2, KCNK4, MON2, MPP7, SMARCB1, LPL, VPS18, KCNB2, HSD17B4, TMEM98, PDPK1, NR1H4, PLA2G2F, ID4, URAD, FADS3, KRTAP10-2, SMC1A, HDAC1, SIRT4, NXN, HERPUD1, NDP, JUNB, HEY1, RELB, PTGS2, SIRT1, PIGF, FER, ZC3H12A, ZYX, SOCS2, SIGLEC10, PIERCE1, RNF41, RTN4, ITGA2B, PGLYRP1, FGR, NANOS1, FAT1, FOXP1, SHTN1, NUDT14, INSRR, GPS1, SYNE3, POFUT1, TBX5, GLRB, MYO1H, SYDE1, FGFR4, SCGN, HSPH1, SLX1A, KDR, RFK, NDUFB3, ROBO3, PGRMC2, SEC61B, WNT10B, PRRC1, TCAP, PLCG1, DHX57, ID2, PLEKHG4B, HDAC5, NOD2, SMARCD2, PANK4, IZUMO1, IRF2BP2, MYL2, SLC26A5, RALB, MX2, GRIP1, FDX1, PIK3CA, MAP2K5, PIGC, PPARGC1A, OR4C13

Column: peerj-13-20467-s006.xlsx-c5_go_v2023_2_Hs_symbols-Unnamed_515
Genes (327): NEDD4L, NDN, RAB8A, NRIP1, TNC, FKBP10, SYDE2, TAS2R41, IRF4, PGLYRP2, NUMB, SLCO1C1, KCNE2, TFB1M, PLOD3, NFXL1, FLRT3, RGCC, TAOK2, SNAI2, ITGB1, GRIP2, TMPRSS12, FOXA1, SLC9B2, SAC3D1, NOL8, ST14, EID1, NDUFB8, TRPV1, FANCB, OGDH, KAT2A, KRT13, KLHL3, LIN28A, FOXG1, MRPS17, NPM2, SYAP1, SRGAP2C, NOS1, LMOD2, ELOVL2, TBX6, MPRIP, SRC, OTOP1, GPR137, SPTLC3, RAB5A, HBEGF, KCTD20, NECAB2, LSM14A, MAP1LC3B, HMGB2, TRPM4, ERCC3, DDB1, PAPOLA, UCP2, LHX9, OR7E24, SEC61G, KRTAP10-3, RAB34, UROD, FKBP8, PRKAG3, ORAI1, OCIAD2, PLPP4, LEMD2, HDAC2, PSMD10, POFUT2, RELN, NR0B2, MSRB2, NUDT15, FCGR3A, MAP3K7, PDCD1LG2, NRARP, WRN, SNCA, KIAA0319, SLC1A2, SLX1B, FBXL4, TUBA1A, SMG9, TSPO, SPON2, ERO1A, FGF19, KCNH2, GSK3A, TFDP3, RDH10, SEMA6A, LEF1, GBP5, FBH1, SMARCD3, TAS1R2, MAPK8IP3, NAA15, SLC26A6, KLF6, TMEM160, KCNMB1, IDO1, PDCD6IP, MSR1, GNGT1, MUC4, MAGEA11, MARK2, NOP53, GNL3L, F2RL3, DHX58, PTBP1, PHB2, NAA11, TIGAR, ZNRF1, KCNT1, LRCH4, RNF216, PLEKHO1, WRAP53, PCGF2, PECAM1, PNLIPRP1, MAF, ITPK1, FERMT2, GLS, MYO5A, SIN3A, HLA-DRB1, IGF1R, ID4, OSR1, SOCS3, FADS6, TMED6, IRGM, ZRSR2, USP36, FNIP2, RIPK2, KCNJ11, SIRPA, PKN2, TRIM31, EPHB2, PIGH, SMC3, RBM42, SIRT6, HCST, MNS1, WNT10B, SMARCC1, VPS25, TNFRSF21, PIGG, GDF5, SNCAIP, TAF10, RTN4R, MPL, FLT1, RANBP2, IRF1, GRIN2C, RRM1, ROR2, SLFN12, OR4C45, GOSR1, JAM3, HMCN2, XBP1, PPP2CA, MTCL2, MAP2K1, PITX1, KCNAB2, IDH3B, FUT6, FAT2, MYMK, ZFP36L2, DUSP1, FUT4, TIMP3, FHOD1, SIRT2, OBI1, SCN2A, RNF6, HTRA3, LDB1, GMEB1, TCF15, MR1, SAMD8, SLC23A1, PPWD1, RBMXL3, NPLOC4, PIP4K2A, HDAC6, NDUFB4, GP5, RAD23B, MC1R, INSM2, INHBA, PCYOX1, PIN1, EHD2, PAK1, FGFRL1, WNT11, THBS1, WDR47, KIF4B, LSM7, SLC5A9, NCKAP1L, PTK2, KAT5, KCNK5, ZC3H8, MAPKAPK2, GPSM2, PSMB8, GPS2, RXRG, UBXN6, TMEM161B, PRORP, GLI1, PCDHB16, MRE11, RFTN1, HAAO, SIRPG, UCN3, MAP3K10, PIK3CB, ITGA4, HGS, SEMA3A, WNT9B, NR1I2, EPS8L3, VAMP8, IKBKG, FECH, RAB7B, GARIN2, SPINK1, FASN, JUND, PIERCE2, HVCN1, TBK1, TGFB3, IL12B, NTRK3, PLCL2, MPHOSPH8, SMC1B, ODC1, MSX1, LRRC4, HSP90AB1, MYH9, PARP1, HMGB1, TAT, NSFL1C, SATB2, FOXP3, OR4C15, PLK2, EGR1, RNF146, KEAP1, HEY2, NANOS2, LILRA3, SUN1, REST, SYPL2, MBL2, TNF, NUP62, TAB2, SLC6A14, SLC9A1, RASIP1, TMPRSS9, RHOQ, SIRT1, TMEM164, NIT2, ROR1, IKZF1, SCOC, STRADB, FEZ1, FGFR1, IPO5, MASP1, MYBPC3, PLA2G4A, STAC2, HSPA1A

Column: peerj-13-20467-s006.xlsx-c5_go_v2023_2_Hs_symbols-Unnamed_516
Genes (328): LACRT, IBTK, RBM44, SMARCA1, EPO, PLN, SLAMF1, HGSNAT, TNFAIP3, NAA40, ITGAM, ERP44, MUC5AC, LRRC4B, NPFF, LSM8, SAPCD2, SLC23A2, CIMAP3, KLF7, LSM2, RANGAP1, TXN, SMC2, VEGFA, LMOD3, MYO5B, RNF40, REST, HMG20A, SMO, MYMX, OR4C46, FOXA2, WWP1, PHF12, SORBS1, PDLIM5, FAT3, MPND, TCIRG1, MAFB, PDE1C, NECAP1, NCOA1, HMGN5, FLT3LG, HNRNPD, PNLIPRP2, KRT17, NOS1, FBXL5, TMEM25, KDSR, S100A12, MAPRE1, IGF2, GAS2, HSP90B1, KAT2B, GPR137B, MC2R, DDC, FANCC, JCAD, NUMBL, NFAT5, NR1D1, IFITM1, NPY5R, NF2, LIPA, OR4C16, HACE1, TRPV1, VPS26A, ZDHHC12, PAPOLB, HDAC2, MAPKAPK3, MATCAP1, PLA2G4B, FNTA, SOCS3, PLS1, KCNK6, PDE5A, STAP1, XBP1, IKZF2, PMS2, FOXH1, FHOD3, IREB2, PLXDC1, SLCO2B1, SLC6A15, MYCBP2, MR1, SCYL3, RGS14, PIP4K2B, OR7G1, ZFYVE19, YWHAG, TMPRSS2, LEUTX, PLD2, IDH3G, KIFAP3, POGLUT1, UGT1A1, GNRH1, RNASEH2B, MSTN, SIRT7, FHL2, WNT2B, FES, PSMB9, GCC2, PINX1, MT3, WT1, PAK2, UCHL1, NUDT16, TIMELESS, MSRB3, HDAC4, PELI2, UTS2, NDUFB5, NOL9, FCGRT, KCNQ1, FAU, FGF2, ERBB2, PSRC1, TAS2R42, KCNJ2, IL10, TBC1D24, MCOLN2, RAB39A, SSX2IP, KCNH1, HCRT, FUT5, TAB3, SEMA4F, ROS1, STAC3, OXTR, THOC1, NDUFB9, STIL, RNF149, KCNT2, SMC4, PAX2, RUFY3, OPRK1, RAD51C, TMEM177, STYK1, GSPT1, GDNF, PTK2B, WRN, HSPA1B, MYLK, FKBP4, LRFN5, MORC1, GSK3B, LIF, SMARCC2, IVL, SLC9C1, TGFBI, NR1I3, GNMT, EIF2AK4, MASP2, PRPF18, GLI3, NAA16, RAB8B, RRM2, PIGH, OGT, ERCC6, NLRP5, MPZL1, MRC1, KRTAP10-4, TLE1, MAPK1, SBDS, NUAK2, DHX8, FBLN1, MAGEA12, ITGB1BP1, TRIM5, VAMP2, SMAD3, NUSAP1, NFYA, PGLYRP3, ELOVL3, ITPR1, IRF3, TNF, PCDHB2, PQBP1, LDB2, TNFRSF4, GOSR2, EHD3, SEC62, SLC25A27, PITX2, MRNIP, SNCG, ROBO2, KIF5A, FABP3, FER, FEZ2, SNX12, TRPV4, SYT1, SIRT3, RIF1, SIX1, TAF2, WHAMM, IL13, REN, GRN, KATNB1, MAPK3, SARNP, FGFR2, OCLN, SMARCE1, SLC6A1, OSBP, KHDC3L, THBS4, NANOS3, KDM4D, RBMY1A1, SLC26A7, PIK3R1, KCNN2, FUT7, FLNA, NPPC, SUN2, HES1, GRIPAP1, EGR3, RAB8A, PCGF3, SIRT1, FOXS1, GNA11, MAP3K11, DUSP10, MTCL2, ZNRF4, SPP1, ROR2, PRKAR1A, TAS1R3, SIT1, RB1CC1, HNF4A, OTOP1, SCN2B, SPTSSA, GPSM1, IFFO1, NRL, FAH, GP9, FASTKD4, TMED7, OGA, SYNGAP1, FLT3, TFB2M, IRF8, IRAK3, RFLNA, SLIT1, TBXT, PKP4, VCP, NRP1, TENT4A, KCNH2, GRIN2D, LILRB2, SEPTIN11, PTPN1, LFNG, GMEB2, HNRNPK, TTC19, IRX1, SPINK2, HEYL, MLC1, HTRA4, PRKAA1, RNF217, KANK2, PTCD2, PIGM, TNFRSF1B, MRPS18A, TAB1, SOCS5

Column: peerj-13-20467-s006.xlsx-c5_go_v2023_2_Hs_symbols-Unnamed_517
Genes (325): EPPIN, SEPTIN11, HDGF, MATR3, IKZF3, MUC6, IL10RB, PAPOLG, FBXL2, KDR, OMA1, XPR1, NR1D1, RANGRF, MAP3K12, KLF2, GNL3, PIGK, EHD4, MAT2A, JAG1, JMJD6, PAK3, THY1, NOS1AP, SASS6, UFC1, TNN, GPSM2, NR1H2, ITGB3, PKD1, PCGF5, RNF8, FUT8, OBSL1, LGR4, MRPS18B, SNAI1, FABP5, VIM, OS9, SMC1A, LSM4, GPC3, RBPMS, MSH2, SPTSSB, TAB2, TWNK, SLC6A18, MED1, SOS1, TNFAIP8, FBXL6, FOXI1, SLC26A8, PAX6, PNLIPRP3, RORA, NPPA, PTPN11, RPE65, ZBED3, SYBU, RFK, FGF21, UGT1A3, HSPA8, HAL, SCN3A, MMP15, RNF151, TDG, SAXO6, NPR2, SRARP, FCHO1, RETN, FUT6, FBP1, VPS28, RP1, KMT2A, PLEKHA1, FN1, IRGM, IRF1, RAC1, TNFRSF9, TLR4, SMYD1, STAT5B, MAPK3, MC3R, WWP2, FLT4, RBM46, POU2AF1, FGF20, SLAMF1, RIC8B, LIPC, DRC4, GCG, TGM2, NUDT16L1, STC1, KRTAP10-5, MS4A1, HGS, SMARCA2, LRRC4C, SEC63, POGLUT2, TMEM186, SIT1, FIBIN, ROCK1, SPO11, IL15, SLC6A11, SLC26A5, YAP1, STAP1, PIK3R2, FLCN, PDGFRB, MREG, LPAR1, SIRT4, SLC24A1, NDUFC1, NFE2L2, MYO18B, HNF4G, FGD1, TAB1, TAL1, MRC2, SNF8, GFER, PGLYRP4, MAPRE2, HNRNPU, NR2C1, NAA20, PDZRN3, RRM2B, FKBP8, MYO5C, GPR151, PRKAR1B, SIX4, GNA15, PLA2G4C, RAI14, PLPPR4, SLIT2, PTEN, SORBS1, PIK3C3, LIMK1, MT-CO2, SMARCE1, HDX, PRKAA2, NUAK1, UTS2B, OGT, S100A13, KAT5, LILRB3, ERCC6, PIGP, DUSP22, KCNQ3, TMEM38A, NME2, DHX9, MYOCD, OSCP1, NDUFB6, KIT, IGFBP1, MSX2, HDAC3, TPP1, UBA5, GOLGA4, LRIG2, MAPK14, TENT4B, STK3, TRPV5, WRNIP1, NFYB, FGFR3, PTK6, IFFO2, FRMD8, ERCC8, SOD1, P2RY4, KCNH5, MPV17, ZMPSTE24, KIF5B, NCOA3, LANCL1, SMARCD1, KAT14, EIF4E, LHX1, THOC5, IRF3, NSD1, DDIT4, OR4C5, GOLGA2, TAS2R43, PODXL, PTGFRN, RFLNB, TNFAIP3, TAS2R1, MORN2, SYT10, TDRD7, GTF2B, PDPK1, LARGE1, PLCB1, HPSE, SLCO3A1, TMEM161A, KIF20B, RYK, MYH10, GSX2, SNX33, GRK1, RNF25, SLC9C2, FNTB, PCDHB3, TCERG1, IDNK, VPS11, WNT11, RBM10, OTOP2, SEC16A, FAM135A, KCNJ4, TGFB1, FES, TMED9, NUDCD3, GP1BA, PLXND1, ZDHHC18, PHLDA1, NCKAP5L, RAB4A, SEPTIN14, SYK, FANCD2, HSPA1A, IFNG, TMPRSS4, TBCD, WNT5A, RABGEF1, KATNBL1, OR7G2, PIP4K2C, SARS1, NECAP2, TSPAN6, SMC5, NOLC1, HTT, SORD, SCEL, OR4C3, LDLRAD4, FAT4, PRPF19, HMG20B, EI24, NFE2, IRF4, VEGFC, RAB8B, RIPK2, TANK, ESAM, MAPK8IP1, ITPR2, FOXD1, PFN2, HMOX1, LUC7L, MUL1, OPRM1, FLOT1, HFE, KCNU1, KCNJ8, GLIS2, TXNIP, PSME1, NASP, PRCC, SMC3, KIAA1217, ELOVL4, IRX2, ITGB2, GRIN3A, HHEX, MALT1, PITX3, KCNK7

Column: peerj-13-20467-s006.xlsx-c5_go_v2023_2_Hs_symbols-Unnamed_518
Genes (326): PPP3CB, OSM, TAS2R10, TXK, SGTA, IRF2, NR1D2, SEC16B, KAT2A, SLC6A12, RPS6KB1, SLIT2, NTN1, PRPF3, POGLUT3, SORL1, PIGL, SIRT6, NR1H3, DICER1, STAU2, FGFR4, S100A6, FGF23, LHFPL5, FAM3D, OTUB1, FOXL1, SEPTIN4, SBDS, SQLE, RGMA, RNF152, KCNQ1, RBM47, IGFBP5, NDUFB7, NFKBIZ, MYOD1, TJP1, HMGA2, HTD2, MRE11, ESRRB, GNAI2, TLR9, RIPK3, KATNB1, NCOA1, ITGB3, KLF4, LRRC7, GPATCH3, ROM1, S100A5, PNKP, FUT9, IRF5, RABL2A, KCNJ3, SYK, PCGF6, MAPK3, ZBTB7B, HYAL2, JMJD8, KMT2C, HMX2, TAF1, RAP1A, TPP2, PRDM15, HIF1A, FCHO2, PIK3R4, TMEFF2, TNFSF11, JAG2, GCK, KIF14, NEDD4, HPX, EIF4EBP1, SLC26A9, SMC1B, ERH, MT-ND3, NAA25, IDO1, GORASP1, IRS2, PIP5K1A, FLI1, MAPKAP1, NPY5R, TFEB, RBPMS2, LUC7L2, PSME2, PALLD, PCDHB4, H4C1, MMP2, HPN, NOTCH1, PNPLA1, PTPN2, SMYD2, NOM1, FAM135B, PTGES3, OR4C45, TBCE, MS4A2, LCK, SPOCD1, MTM1, OLFM4, QKI, FLAD1, TXNRD2, PRKAB1, RAPSN, RAB4B, P2RY6, GPSM3, FUT7, TNFRSF10A, TDO2, SMURF1, MC4R, HDAC6, TECTA, TGM4, RBM24, SEPTIN14, FGD2, PEAK1, RGS14, HAMP, NOX4, WNT5B, VPS18, VPS29, OFD1, OPA1, FRS2, MYO1E, STING1, KIDINS220, UFL1, MRPS18C, OR4C6, DDO, RGN, SOSTDC1, SLC6A2, DUSP3, MAPRE3, PAPSS1, OMA1, PRKAR2A, TAS2R45, LHX2, OR7G3, MAGEA2, RNF26, TOP1, SNAI2, MXRA5, KLHL25, MAVS, LANCL2, FOXI2, FNDC5, SKAP1, EHHADH, MITF, VEGFA, TYMP, HPGD, MOS, TICRR, MT1A, LIPG, ROCK2, FRMD8, FLRT1, GPR15LG, IL18, ZDHHC7, MSN, IL13, SACM1L, LOXL1, EIF2AK2, SMARCD2, NFKBIA, KRTAP10-6, CNOT12, TGFB2, ELOVL5, TNFRSF12A, SNX9, KDM1A, KCNV1, LLGL1, KIT, LSM5, PAX9, PIGQ, KCNK10, TRPV6, PTPN1, TCF12, SRC, IGF1, NR2C2, SECISBP2, EPRS1, IRX3, KCTD17, TMEM201, ITGB8, GPD1L, IKZF4, FBLIM1, SLIT3, ZNF207, GP1BB, FMR1, NQO1, GRIN3B, PEG3, LRP8, UBE2L3, HHEX, TASOR, RABEP1, PML, VPS11, TAPBP, PLA2G4D, PLXNA1, GPAA1, RPE, SMARCA4, GATA1, WT1, MEFV, WNT3A, GTPBP4, HDGFL3, RAN, PELI1, NFYC, ERICH3, KCNK9, TMEM38B, SOS1, FBXL2, SLC24A2, GTSE1, SCN3B, GFRAL, OCSTAMP, MYCBP2, STC2, PGF, TAF7, NDUFC2, PI3, LEF1, SLC26A6, RREB1, UGT1A7, SPAM1, NUMA1, MYLK2, SMC4, MYO6, OR2AT4, HELLS, RILPL1, FIBP, NUDT17, PLCG2, FGF21, FFAR1, VIP, POF1B, TAGAP, IL12A, SLAMF8, NDC80, SCO2, NEDD9, SKI, LRBA, ZFPM1, FBXL7, PHLDA2, MAPK11, FANCE, SNX4, PKD2, PLCB1, PIM3, FBXO3, MARCHF5, HSPA1B, YARS1, TNP1, SYT11, OTOP3, ITPR3, SMYD5, GRK4, WWTR1, STK4, KIF5C, MAP3K13, PLPP4, MSH3, IGF2BP1, SMAD4

Column: peerj-13-20467-s006.xlsx-c5_go_v2023_2_Hs_symbols-Unnamed_519
Genes (323): OPRPN, KDR, MRPS2, RPE, PIGM, MLST8, KDM4D, MMP3, S100A6, GNAQ, SMC2, PSME3, TNR, RPL13A, HNRNPU, PARVA, OPHN1, NR0B1, SLC6A13, TNP2, PECAM1, MAPT, HIKESHI, KDELR1, XBP1, PTPN11, HSPA5, NDE1, PRAM1, GP5, PTK2, FUT8, SMC5, NR1H4, TENT2, FOXL2, PLXNA2, SMYD4, FN1, MAPK14, TAF1L, TPX2, NFRKB, ORC1, KCNK2, OR4D1, RGS2, PIN1, RBM46, MYOZ1, ZDHHC7, UBE2D3, SMDT1, EPX, JAG1, MYOCD, HELT, VEGFB, FFAR2, TBR1, POMGNT1, PHLDA3, GPC2, PRKAR2B, METTL3, STK24, SDCCAG8, FHIT, PINK1, SECISBP2L, SOS2, RABL2B, OR4C46, MYO18A, TPSAB1, RBM48, SOCS4, ISL1, RPEL1, PRPF31, STK26, ERN1, RGS14, FBXO4, MCF2, SIRT7, ESRRG, TMEM65, IL1B, GP1BA, SLC30A1, ITCH, UFM1, DECR1, RARA, SNX18, FBXL8, TSPOAP1, H2AX, SPATA20, NPM1, PTPN22, TAOK2, TGFB1I1, LANCL3, NPC2, HYOU1, FKBP1A, FAR1, LRFN4, SGTB, LHX3, KLF7, POFUT1, LPCAT1, TCF15, UCP2, MAGEA2B, HYAL1, ZIC3, MYH10, THBS1, TANK, TJP2, MC5R, PLA2G4E, LHX1, SNW1, IRS1, NR1H2, HRAS, SLC12A5, LCN2, NONO, NR2E1, GATA3, KAT2B, TMBIM6, VNN1, LYN, MAPKAPK2, RAP1GAP2, JUNB, IKZF5, FNTA, SEPTIN6, GPBP1, MSLN, TMEM127, ELOVL6, XRCC1, NUDT18, S100B, PCMTD1, PLSCR1, NEFL, SC5D, RIC8A, SRD5A1, TNP1, KMT2D, OTUB2, STOX1, MT1B, GRIP1, NCOA4, RILPL2, TMEM223, NTN3, PCDHB5, KCNV2, MATR3, SNX6, EIF2AK1, POGZ, NEDD4L, OTC, NUP107, FGF22, TYRO3, VPS28, RAB5A, JAK2, EIF4G1, HIF1A, PIP5K1B, SKI, SOS1, TENM3, IL16, MTDH, ONECUT1, PIGV, YWHAG, EIF2AK3, DIRAS1, LGALS3, FXYD3, IDO2, DYNC2H1, SOX10, WNT4, FBXO9, ZNF675, NDUFS1, ITPRIP, IGF1R, THADA, TNFRSF10B, FLII, PHB1, HRH1, FANCF, TNFSF13B, NHLH1, MICAL1, KCNMA1, PLA2G1B, IRF2BP1, HEG1, PNPLA2, RABIF, RTN4, TARDBP, MSH6, STIM1, POU2F3, PKHD1, FLVCR1, LUC7L3, RNF157, PADI2, GPR17, HPX, IL12B, GPX4, SLC6A20, OLIG2, HIP1, LARGE1, ERMN, NDUFB8, FOXJ1, KATNBL1, KIF16B, WNT7A, IGF2BP2, SMARCA5, UGT1A8, OTOF, ITK, SEC22B, HACE1, OXSR1, SMARCD3, TIMELESS, SYT12, SYN1, SEPTIN4, PBLD, RNF125, KRTAP10-7, GCKR, FSHB, MTMR2, PRKAB2, SMAD3, LSM6, FASLG, NHERF1, LRRC14, SPPL2C, SCRIB, ZNF268, PGAP6, HGF, KIRREL1, NR1D1, FRY, UBE3A, IRF7, SMURF2, FGD3, MBL2, RNF34, MYO7A, RAMP2, GRB2, FCHSD2, GPER1, KIF6, FLRT2, SCN4A, OR8A1, PLK1, H4C11, SLC24A3, LLPH, SLC28A1, FGR, PLEKHA1, MOV10L1, TAS2R46, RC3H1, KLHL7, NAA30, SAMD8, MYBPC1, GRK7, HDAC6, IL10, MRGBP, PGLYRP1, TAS2R13, MT-ND6, PRDM5, PAPSS2, GHITM, VPS33A, FBLN1, SLC15A4, MAP3K14, OSM

Column: peerj-13-20467-s006.xlsx-c5_go_v2023_2_Hs_symbols-Unnamed_520
Genes (322): RGS7BP, NAA15, HSPA8, HOXA3, TTC7A, SARM1, UCP3, SMC3, SCX, STK36, VPS33B, TAOK3, NIBAN2, JUP, FOXJ2, PLP1, TCF21, DZIP1, MED1, SLC39A10, OR8B12, THG1L, IL12B, RITA1, OTUD1, NUP133, TCF7L2, VPS4A, HRG, NRDC, RBM47, SDHA, SYN2, NPTN, ZNRF3, RNF166, PLK2, ITPKB, NOP10, ZNF655, FPR1, RAC1, NEU3, PARVB, MRPS21, HIF1A, THBS2, MMP8, PMS2, VEGFC, MTAP, KDELR2, SELENOT, FOXO1, RPIA, MMP9, ERAP1, IDS, NR1H3, XPO1, MYO1C, NHLH2, PRDM8, HIPK1, SMARCAD1, FLNA, PAGR1, UBR5, ETS1, MB, FLRT3, NDUFB9, HAS1, PPARG, ITFG2, FGD4, MRNIP, PIP5K1C, LGALS9, LMO4, PABIR1, S100A7, POU3F1, EIF2AK2, MICAL2, FCN1, OXTR, XRCC5, KLRF2, MFHAS1, SNX33, LCAT, SNAPIN, KIF18A, TFAP2A, FBXO7, LETM1, RUNX2, PCDHB6, OR4C5, LRGUK, TNFSF14, PARP1, SRD5A2, RGS4, LRRC19, HERC5, KPNA6, FICD, DIRAS2, SOS2, PGLYRP2, ESPN, IL31RA, FSD1, SOD1, GNAT2, GATA4, RPS6KA2, MTMR4, RABL3, SLC6A14, KIRREL2, ZFP36L1, SOX12, STK39, SNAI1, TMEM242, HRAS, TPSB2, PLA2G2A, PIP4K2A, LPL, NDEL1, RANBP3L, KIAA0319, PTPRA, PIGY, MYO7B, PKD2, SENP6, RBM4B, FFAR3, GPBP1L1, FNIP1, LRG1, SMAD5, MAP3K20, PTH, IGF2BP3, SOX11, ZNRF4, NPPC, SEZ6, FKBP4, LHX3, SOCS5, ONECUT2, TBC1D31, GREM1, MAPKAPK3, MAD1L1, PCSK6, NUDT19, SEC23A, SMCHD1, NELL1, KCNMB1, UGT1A9, RMI1, P2RX1, SRC, MT1E, SEPTIN8, OXT, KIF7, KCNK4, TONSL, HIP1R, HRH2, MYH14, INPP5K, RNF4, H4C12, SCN4B, SCAP, FBXL20, LHX4, KIF20B, TICAM1, STIM2, TRIL, IZUMO1, RAPGEF2, PRDX1, FBXO10, JAK1, FAR2, MAVS, MST1R, NAA60, SREBF1, OXA1L, POLA1, FUT9, JHY, NDC1, RAB5B, TNFRSF10C, OPRM1, FIS1, IL12RB1, IL2, PRKACA, LARP1, SLC6A3, SLC28A2, TOR1A, KCNN2, MARCKS, PNPLA3, TAOK1, FST, PLXNA3, MCHR1, GPM6A, SLC31A2, MXRA8, PDCD6, HASPIN, GRIP2, WNT7B, ESS2, MUC16, TIPIN, STRA6, FZD6, UBE2J2, OR4D10, RC3H2, POMGNT2, GDAP1, IGF2, GP9, HDC, NIPSNAP2, PKIA, FANCG, IRF8, SMIM22, GRM1, TENT4A, IRF2BP2, TAS2R14, RB1, KAT5, KRTAP10-8, RTN4IP1, ULK1, IRS2, SMAD4, PRKCB, FCER1G, RNF168, OLIG1, HEMK2, ICAM1, PERP, NR4A1, PLA2G4F, TCTN1, SKP1, EIF4G2, PTK2B, RRAGA, PHB2, GHRL, NR2C2, FBLN2, KLHL22, ELOVL7, TAS2R5, SLC24A4, SH3GLB1, HES1, PTPRC, MYBPC2, EIF2B5, TRPC5, PICALM, SOAT1, PRPF38A, TMEM98, VPS35, GRB2, VPS54, TMEM147, GPATCH3, FLVCR2, TMEM127, TYROBP, SYT2, MAGEA3, HYAL2, LASP1, TJP3, LSM7, NDUFS2, GPR171, YWHAZ, NR2E3, PI4K2A, DECR2, SMARCE1, SLC1A2, ISM1, PIGN, OS9, MCL1, KCTD17, MRE11, FGF23
